Gene lists read by software from the paper's tables and supplementary files (Rummagene). Names were converted to human gene symbols, whatever the organism studied; row order is not kept.

Genes (11): APAF1, BAX, MCL1, FAS, CASP9, BCL2L1, ERBB2, BAK1, TP53, GAPDH, CASP3
Column: 12885_2019_6194_MOESM1_ESM.doc-0-Unnamed_0
Caption: Scientific, NY, USA. For both mRNA and miRNA expression analysis, cDNA was prepared from **1**  Additional file 1. Primers used for the qPCR analysis of mRNAs, related to Figs. 3, 6 and 9

Paper: PMC6792260
